Gene lists read by software from the paper's tables and supplementary files (Rummagene). Names were converted to human gene symbols, whatever the organism studied; row order is not kept.

Genes (11): ACTA2, CSPG4, CTHRC1, FN1, HSPA8, PECAM1, PI16, PRRX1, PTPRC, SCGB1A1, TUB
Column: dmm-18-052179-s1.pdf-1-Antibody

Paper: PMC12421803
